Paper: PMC4728538
Source: Rummagene, which extracts columns of genes from supplementary tables. Genes are given as human symbols even where the study used another organism, and not in the table's order.

Column: toxins-08-00016.nxml--Gene
Caption: targets of this transcription factor increased in DT after 1 day exposure to AFB1 (**Table 4**)  Significant DE of genes regulated by nuclear factor erythroid 2-related factor 2-like (NRF2) in AFB versus control (CNTL) groupsq-valueAKR1A1AKR7A2AOX1CATDNAJA3DNAJB11DNAJC10DNAJC11DNAJC13DNAJC18EPHX1FTH1GSTA3 1GSTA4GSTK1GSTO1HERPUD1HMOX1MGST2MGST3NQO1NQO2PRDX1STIP1TXNTXNRD1 1UGT1A1MRP2SOD3
Genes (26): AKR1A1, AKR7A2, AOX1, CAT, DNAJA3, DNAJB11, DNAJC10, DNAJC11, DNAJC13, DNAJC18, EPHX1, FTH1, GSTA4, GSTK1, GSTO1, HERPUD1, HMOX1, MGST2, MGST3, NQO1, NQO2, PRDX1, SOD3, STIP1, TXN, UGT1A1
